Paper: PMC11291043
Gene lists read by software from the paper's tables and supplementary files (Rummagene). Names were converted to human gene symbols, whatever the organism studied; row order is not kept.

Column: media-2.xlsx--Gene_target
Genes (5): SLC27A1, CD36, CPT1A, CPT2, PLIN2
